Paper: PMC12315715
Gene lists read by software from the paper's tables and supplementary files (Rummagene). Names were converted to human gene symbols, whatever the organism studied; row order is not kept.

Column: Supplemental_Tables.xls-Supplemental_Table_S6-gene_name
Genes (261): SYVN1 GPI SLC38A2 CEP85 LRRC58 RLIM HMGA1 MAP2K4 NCOR2 TMED2 B2M PRRC1 THAP4 UCHL5 RPS16 SEPTIN9 PRKCSH MYBBP1A MICU1 RPL27A ADISSP SERINC1 HELZ BCCIP IQANK1 CS TMUB1 DDX5 XIAP ZDHHC9 RBM14 SF3B4 RPL7 PPDPF RNF10 CSDE1 DVL3 PRRC2A PPP1CA SDC4 CACYBP TBL1XR1 CTBP1 AP2B1 PRKAR1A PPP2R5D RAD51C EIF3M HCFC1 RTN4 STT3A NUP155 CD9 CDH3 SKA2 EXOSC10 ZNF106 UBB BCAS4 PRDX3 THBS1 TMEM205 PSMB4 TSPAN31 ACLY CCNI TPD52 COX6B1 CSTB FAM120B GDI1 PSME2 KMT2D MBNL1 RNF220 LRP5 TMEM167A HDLBP AGO2 CEP15 LARP4B ACTN4 CCNK LSS LATS1 ATP5F1C APPBP2 MPV17 IDE DLGAP4 GOLM2 PGD SLC61A1 PPP1CB PSENEN TCEAL4 GALNT2 POLR2A PSMC6 SLC25A5 DELE1 PRDX5 BECN1 GBF1 PLXNB2 NCOA5 AVL9 TOB1 RBM3 ANKRD52 COX8A TLCD1 THOC7 FAM217B MISP GANAB MYL6 SLC35F6 LMBR1 GOLPH3 MCU HYOU1 ATXN2L TXNDC17 COMT PCIF1 ACP1 RAB11A RAB1B SLCO4A1 MTSS2 UBE4A RPN1 ATIC ATMIN PCNX3 NAA20 RPLP0 GRINA HGS ELP1 AP2M1 LTBR RNF149 NMD3 WNK1 LSR MAPK1 POM121C MCM3AP LPP FCF1 CALM2 ADAM15 BSG KAT7 EPCAM NCOA3 ASCC3 CTTN COX7B PROSER1 MT-ND1 MGAT1 NHERF1 SERF2 ARFGEF2 TANC2 RNF4 PPIB SHC1 RPS2 GFRA1 MLX CBLL1 UBE2N EEIG1 AHNAK PXN ARPC3 PLP2 SUPT5H FBP1 JUP ECHS1 COX6A1 RANBP2 ZNF107 H2AZ1 MTCH2 G6PD TMSB4X WBP2 ATRAID KPNA2 RBMX PRKDC TRAPPC10 IFITM3 MLF2 SFT2D2 ROMO1 DROSHA TMEM209 ARHGDIA SET POM121 YME1L1 SNRPA QSOX1 RPL8 TTLL5 ZYX SEC61A1 TRIM25 MLXIP ARPC4 CHLSN RIOK3 HUWE1 SETDB1 PTBP3 NDUFB11 LDB1 PSMA4 DPF2 ABI1 RB1 ELOVL1 ATP5PD DICER1 POLR3K PFDN1 APRT SSU72 RPSA HIF1A UPF1 ELOVL5 PHC3 KXD1 PTOV1 COX6C EMD HMGN1 BLVRB CD24 MAT2A ZNF664 WARS1 TIMM23 ARCN1 VTA1 ARPC2 VPS72 SMAD5 MAL2 PARK7 KEAP1 PSMD10 ATP5PF

Column: Supplemental_Tables.xls-Supplemental_Table_S7-TCA_Cycle
Genes (30): ME1 FH SDHB SDHA CS ACO1 SDHD DLD SUCLA2 ACLY DLAT MDH1 PDHA1 IDH3G MPC1 IDH2 ACO2 SDHC SUCLG2 IDH1 SUCLG1 IDH3A PC ME2 IDH3B PDHB OGDH DLST MDH2 MPC2

Column: Supplemental_Tables.xls-Supplemental_Table_S7-Other_nucleotide_synthesis
Genes (11): UNG TK1 RRM2 RRM2B RRM1 UCK2 CMPK1 NME1 UCKL1 UCK1 UPP1
